Paper: PMC3158119
Gene lists read by software from the paper's tables and supplementary files (Rummagene). Names were converted to human gene symbols, whatever the organism studied; row order is not kept.

Column: 1752-0509-5-110-S3.XLS-Affected_Enzymes-RBC_Protein
Caption: SNPs and drugs are provided in the Supplementary Material (see additional files 2 and **3**)  Additional file 3Detected drug targets and FVA results for drug effect perturbations. Tables containing the known drugs, from DrugBank, that have targets in enzymes that are in iAB-RBC-283. In addition, information is provided on the drug including name, description, and classification. The exchange reactions determined by FVA to be different in drug perturbations are also provided  Click here for file
Genes (74): PFKFB1, GSR, GMPR, CPT1A, HK1, PDE1B, HMOX1, PDE7B, GMPS, MTAP, HPRT1, PRDX2, IDH1, ALAD, ADCY7, PDE2A, NMNAT3, ALDH1A1, AK1, NPR1, AMD1, AHCY, UROD, CA2, GNPDA1, ITPKA, CPT2, LDHB, LDHA, DCXR, PNPO, PDE4C, NT5C2, SLCO1B1, ALDH1A2, COMT, HAGH, NPR2, PLA2G4A, PDE3B, CA1, GCK, ABCC4, ODC1, ABCG2, SLC29A1, LTA4H, GALE, SORD, PDE4D, PDE10A, IMPDH1, CLC, PDE4A, IMPA1, ADA, AMPD3, AKR1B1, FECH, CAT, G6PD, ENPP1, PDE4B, PDE3A, GLO1, PKLR, PDE7A, SLC12A7, GALK1, SLC2A1, PLA2G6, IMPDH2, GPI, PLA2G2A
